Gene lists read by software from the paper's tables and supplementary files (Rummagene). Names were converted to human gene symbols, whatever the organism studied; row order is not kept.

Genes (15): ANXA11, MMP7, HSP90AA1, AGR2, KRT8, KRT18, ANXA2, KRT19, KRT20, CLU, ANXA8L1, ANXA4, ZAN, ANXA5, MIF
Column: pey208.nxml--Gene

Paper: PMC7107167
